Source: Rummagene, which extracts columns of genes from supplementary tables. Genes are given as human symbols even where the study used another organism, and not in the table's order.

Genes (7): VEGFA CA9 HGF GAS6 KDR MET AXL
Column: 12885_2021_8693_MOESM1_ESM.doc-2-Unnamed_0; 12885_2021_8693_MOESM1_ESM.doc-3-Plasma_Biomarker; 12885_2021_8693_MOESM1_ESM.doc-4-Plasma_Biomarker
Caption: Additional file 1

Genes (5): HGF MET VEGFA GAS6 AXL
Column: 12885_2021_8693_MOESM1_ESM.doc-5-Plasma_Biomarker
Caption: Additional file 1

Paper: PMC8442414
